Gene lists read by software from the paper's tables and supplementary files (Rummagene). Names were converted to human gene symbols, whatever the organism studied; row order is not kept.

Genes (5): CXCL9 GAPDH OLR1 PGK1 SFRP4
Column: bmjgast-2020-000431.nxml--Targeted_gene
Caption: were run in duplicates. Primers used for preamplification and qPCR experiments are detailed in **table 1**  Characteristics of primers according to the manufacturerGAPDHPGK1OLR1SFRP4CXCL9

Paper: PMC7368551
